Paper: PMC9457751
Source: Rummagene, which extracts columns of genes from supplementary tables. Genes are given as human symbols even where the study used another organism, and not in the table's order.

Column: molecules-27-05395.nxml--13
Caption: to β-CD in the presence or absence of the HEPT7G moiety are presented in **Table 4**  13C-NMR chemical shift (δ) of β–CD and the HEPT7G/βCD inclusion complex, and observed changes in chemical shift (Δδ) corresponding to β–CD carbons in the HEPT7G/βCD inclusion complexβ–CyclodextrinCarbonsC1C2C3C4C5C6
Genes (5): C2 C3 C4A C5 C6
